Paper: PMC10812944
Source: Rummagene, which extracts columns of genes from supplementary tables. Genes are given as human symbols even where the study used another organism, and not in the table's order.

Column: biomolecules-14-00088.nxml-Table_3-Ensembl_Gene_ID; biomolecules-14-00088.nxml-Table_3-Gene_Name
Genes (25): MDM2, ZMAT3, EDA2R, GALNT5, SESN1, PTCHD4, APOBEC3C, PLXNB2, FDXR, XPC, BTG2, SPATA18, PLK3, TNFRSF10B, TRIM22, FBXO22, TP53INP1, CDKN1A, GASK1B, PHLDA3, PAPPA, RRM2B, MASP1, DDB2, MCC

Column: biomolecules-14-00088.nxml-Table_4-Ensembl_Gene_ID; biomolecules-14-00088.nxml-Table_4-Gene_Name
Genes (27): MCM4, RFWD3, RACGAP1, EZH2, H3C10, H4C3, KIF23, MSH6, CCNE2, UHRF1, CDC6, H3C2, ATAD2, H3C8, TMPO, CDT1, TICRR, H1-5, H2AC13, MCM3, CCNF, MCM10, RRM2, ORC1, FAM111B, USP1, WDR76

Column: biomolecules-14-00088.nxml-Table_6-Ensembl_Gene_ID; biomolecules-14-00088.nxml-Table_6-Gene_Name
Genes (12): UHRF1, H1-5, TICRR, H3C2, RRM2, TMPO, RFWD3, KIF23, CCNF, H2AC13, H3C8, H4C3

Column: biomolecules-14-00088.nxml-Table_7-Ensembl_Gene_ID; biomolecules-14-00088.nxml-Table_7-Gene_Name
Genes (9): CCNA2, CHEK1, AURKB, CDK1, TOP2A, BRCA1, RAD51, PLK1, CCNB1
